Source: Rummagene, which extracts columns of genes from supplementary tables. Genes are given as human symbols even where the study used another organism, and not in the table's order.

Genes (29): ATP8A1 ABCG4 ATP10A ATP11C ATP10D ABCB1 ATP8A2 ABCB11 PLSCR4 ABCG2 ATP8B3 PLSCR1 XKR8 ABCA1 ATP9A PLSCR2 PLSCR3 ATP8B1 ATP11A ATP8B4 ABCA3 ABCG1 ABCB4 ATP10B ATP8B2 ATP9B ATP11B ABCC1 ABCA2
Column: 2015648.f1.docx-0-Approved_symbol
Caption: Table S1: gene lists of P4-ATPases, ABC transporters, and scramblases. Table S2: patient demographics of DEG analysis. Table S3: TCGA RNASeq data for 382 colorectal tumor and 51 normal colorectal samples. Table S4: clinical and pathological data of TCGA 359 colorectal tumor samples. Table S5: GSE39582 microarray data for 566 colorectal tumor samples. Table S6: clinical and pathological data of GSE39582. Figure S1: (A) the differential expression of 31 genes for P4-ATPases, ABC transporters, and scramblases in matched TCGA colorectal tumor and normal samples (n = 32) is shown in the –log (FDR) vs. log (FC) plot. The red dots represent 4 upregulated genes, the blue dots represent 5 downregulated genes, and the remaining black dots represent genes that are not differentially expressed. (B) The different RNA ATP8B1 expression between paired CRC tumor and normal samples. (C) The different RNA ATP8B1 expression between 44 CRC cell lines, 95 tumors, and 60 normal tissues. (D) The different protein spectral ATP8B1 counts between 44 CRC cell lines, 95 tumors, and 60 normal tissues. (∗ means P < 0.05 and ∗∗∗∗ means P < 0.0001). Figure S2: subgroup analysis of OS based on gender, age, stage, KRAS mutation status, BRAF mutation status, and TP53 mutation status in GSE39582 data. Figure S3: subgroup analysis of RFS based on gender, age, stage, KRAS mutation status, BRAF mutation status, and TP53 mutation status in GSE39582 data. Figure S4: (A) a heatmap between ATP8B1 expression and genetic alteration including copy number status of chromosome 18q from the cBioportal (526 TCGA colorectal cancer samples). (B) The relationship between ATP8B1 copy number variations and gene expressions of 382 TCGA colorectal samples from the UCSC Xena browser (high-level deletion: -2, low-level deletion: -1, diploid: 0, low-level amplification: 1). (C) The methylation level of the ATP8B1 promoter region in TCGA colorectal tumor and normal samples from the MEXPRESS. (COAD: 461 primary tumor samples and 93 normal samples; READ: 172 primary tumor samples and 19 normal samples)  Click here for additional data file

Paper: PMC7542516
